Paper: PMC9237114
Source: Rummagene, which extracts columns of genes from supplementary tables. Genes are given as human symbols even where the study used another organism, and not in the table's order.

Column: 41598_2022_14211_MOESM1_ESM.docx-3-VWF
Caption: accordance with the protocol approved by the Animal Research Ethics Committee, UCD (Approval ID: AREC-E-2**1**)  Supplementary Information
Genes (44): SLC4A1, KRT17, SERPING1, C1QC, PLEK, FGA, APOA1, ALB, GNB1, SERPINA1, ITIH2, THBS1, C5, APOB, PIGR, CP, APOA4, TLN1, FGB, CLU, KRT10, C1QB, VCL, C1S, ITIH1, LGALS1, C1QA, APOC3, C4BPA, TTR, F13A1, ACTN1, HP, FBLN1, A2M, VTN, PKM, FLNA, CFP, TF, MYH9, FGG, FN1, ITGA2B
